Source: Rummagene, which extracts columns of genes from supplementary tables. Genes are given as human symbols even where the study used another organism, and not in the table's order.

Genes (314): ABL1, ACACA, ACLY, ADD1, AKT1, AKT1S1, AKT2, ALK, APP, AR, ARAF, ARHGEF2, ARRB1, ATF1, ATF2, ATF4, ATP1A1, ATRIP, AURKA, AURKB, BAD, BAX, BCAR1, BCL2, BCL2L1, BCL2L11, BCR, BID, BIRC5, BLNK, BMX, BRAF, BRCA1, BTK, CALM1, CAMK1, CAMK2A, CAMK4, CASP1, CASP2, CASP3, CASP6, CASP8, CASP9, CAT, CAV1, CCNB1, CCND1, CCND3, CCNE1, CCNE2, CD19, CD247, CD4, CD5, CDC25A, CDC25B, CDC25C, CDC37, CDK1, CDK2, CDK5, CDK7, CDKN1A, CDKN1B, CFL1, CHEK1, CHEK2, CHUK, CLDN3, CLDN7, CREB1, CRK, CSF1R, CSNK1A1, CSNK2B, CTNNB1, CTNND1, CTTN, DAB1, DAPP1, DDX5, DNM1, DOK1, DOK2, DUSP1, E2F1, EEF2, EEF2K, EFNB1, EFNB2, EGFR, EIF2AK2, EIF2S1, EIF4E, EIF4EBP1, EIF4G1, ELK1, EPB41, EPOR, ERBB2, ERBB3, ERBB4, ESR1, EZR, FAS, FER, FGFR1, FLNA, FLT1, FLT3, FOS, FOSB, FOXO1, FOXO3, FOXO4, G3BP1, GAB1, GAB2, GABRB1, GAP43, GATA1, GJA1, GRB10, GRIA1, GRIA2, GRIN1, GRIN2B, GRK1, GRK2, GSK3A, GSK3B, H2AX, H3C1, HDAC1, HDAC2, HDAC3, HDAC4, HDAC5, HDAC6, HDAC8, HGS, HNF4A, HSF1, HSP90AB1, HSPB1, ICAM1, IFNAR1, IFNGR1, IGF1R, IGF2R, IKBKB, IKBKG, IL10RA, IL13RA1, IL2RA, IL3RA, IL4R, INSR, IRS1, ITGB1, ITGB3, ITGB4, JAK1, JAK2, JUN, JUNB, JUND, KCNA3, KCNIP3, KDR, KIT, KRT18, KRT8, KSR1, LAT, LCK, LCP2, LIMK1, LIPE, LMNA, LYN, MAP2K1, MAP2K2, MAP2K3, MAP2K4, MAP2K6, MAP2K7, MAP3K5, MAP3K7, MAP3K8, MAPK14, MAPK3, MAPK6, MAPKAPK2, MAPT, MARCKS, MDM2, MED1, MEF2A, MEF2C, MET, MITF, MKNK1, MTOR, MUC1, MYC, MYL2, NBN, NF2, NFATC3, NFKB1, NFKB2, NFKBIA, NFKBIB, NFKBIE, NOS3, NTRK2, OPRM1, PAK1, PAK2, PAK3, PDGFRA, PDGFRB, PDPK1, PEA15, PECAM1, PFKFB2, PGR, PIM1, PLA2G4A, PLCB3, PLCG1, PLCG2, PLD1, PLK1, PPARG, PPP1CA, PPP1R14A, PPP1R1B, PPP2CA, PRKAA1, PRKACA, PRKCA, PRKCB, PRKCD, PRKCE, PRKCQ, PRKCZ, PRKD1, PRKD2, PRKDC, PTEN, PTK2, PTK2B, PTPN11, PXN, RAC1, RACGAP1, RAF1, RASGRF1, RB1, REL, RELA, RELB, RET, RPS6, RPS6KA1, RPS6KA5, RPS6KB1, RPS6KB2, RRN3, RYR2, SHC1, SMAD1, SMAD2, SMAD3, SMC1A, SNCA, SP1, SRC, SREBF1, SRF, STAM2, STAT1, STAT2, STAT3, STAT4, STAT5A, STAT5B, STAT6, STK11, STK4, STMN1, SYK, SYN1, SYT1, TH, TOP2A, TP53, TP73, TSC2, TYK2, VASP, VAV1, VAV2, VCL, WAS, WASF1, WEE1, XIAP, YWHAQ, YWHAZ, ZAP70
Column: mmc3.xlsx-Normalized_data-Gene_Symbol

Genes (143): ADD1, AKT1, AKT2, APP, ARAF, ATF2, ATRIP, BAD, BCAR1, BCL2, BID, BIRC5, BMX, BRCA1, CAMK2A, CASP2, CASP3, CAT, CAV1, CCND1, CCNE1, CD5, CDC25A, CDK1, CDK2, CDK5, CDKN1B, CHEK1, CHEK2, CLDN3, CREB1, CSF1R, CTNNB1, CTTN, DAB1, DUSP1, EEF2K, EGFR, EIF4E, EIF4EBP1, EIF4G1, ELK1, EPB41, EPOR, ERBB2, ERBB4, ESR1, EZR, FER, FLNA, FOS, FOXO3, FOXO4, G3BP1, GAB2, GATA1, HDAC1, HNF4A, HSPB1, ICAM1, IGF2R, IKBKB, IL10RA, IL13RA1, IL3RA, IL4R, IRS1, JAK2, JUN, JUNB, JUND, KCNA3, KDR, KSR1, LAT, LCK, LIPE, LYN, MAP2K1, MAP2K7, MAPK14, MAPK6, MAPT, MARCKS, MDM2, MEF2A, MET, MTOR, MUC1, MYC, MYL2, NF2, NFKB1, NFKBIA, NOS3, PAK3, PDGFRB, PGR, PLCG2, PPP1R1B, PPP2CA, PRKAA1, PRKCA, PRKCD, PRKCE, PRKCQ, PRKCZ, PRKD1, PRKD2, PTEN, PTK2, PTPN11, RAC1, RAF1, RASGRF1, RB1, REL, RELA, RET, RPS6, RPS6KA5, RPS6KB1, RPS6KB2, SHC1, SMAD3, SRC, SRF, STAM2, STAT3, STK11, STK4, STMN1, SYK, SYN1, SYT1, TH, TP53, TSC2, TYK2, VAV1, VCL, WAS, ZAP70
Column: mmc3.xlsx-FC_1_2_70_N70-Gene_Symbol

Genes (49): ARAF, ATR, BRAF, CDK10, CDK15, CDK17, CDK2, CDK3, CDK4, CDK5, CDK6, CDK7, CDK9, CDKL1, CDKL2, CDKL5, CHEK1, CHEK2, CILK1, COQ8A, DAPK2, DAPK3, DCLK1, DYRK1A, MAPK1, MAPK10, MAPK14, MAPK3, MAPK7, MAPK8, MAPK9, MAPKAPK2, MAPKAPK3, PAK1, PKD1, PRKG1, PRKG2, PRKX, RAF1, ROCK1, ROCK2, RPS6KA2, RPS6KA3, RPS6KA5, RPS6KC1, RPS6KL1, SGK2, TBK1, TEX14
Column: mmc4.xlsx-STK_01_Kinase_Score_Table_cell-Kinase_Name

Paper: PMC12719973
